Paper: PMC11049387
Gene lists read by software from the paper's tables and supplementary files (Rummagene). Names were converted to human gene symbols, whatever the organism studied; row order is not kept.

Column: genes-15-00433.nxml-Table_4-Genes
Genes (8): INSIG2, PRKCQ, MAP3K13, GLI3, BCL6, LGR4, NRXN3, ACOXL

Column: genes-15-00433.nxml-Table_5-Genes
Genes (9): PLCB1, EDNRA, PICALM, IL6R, SST, GLI3, ITSN2, ACOXL, TGFB2

Column: genes-15-00433.nxml-Table_6-Genes
Genes (7): SEC31A, PLCB1, CD86, PLD1, LAP3, GSK3B, ISL1
